Gene lists read by software from the paper's tables and supplementary files (Rummagene). Names were converted to human gene symbols, whatever the organism studied; row order is not kept.

Genes (19): AGR2 BAK1 BAX BCL2L11 BFAR COPS5 DAB2IP DDRGK1 DNAJB9 ERN1 ERN2 FICD HSPA5 PARP16 PTPN1 TMEM33 UFL1 VAPB XBP1
Column: Table2.XLSX-Sheet1-M10426
Caption: Click here for additional data file

Genes (18): ABCA7 AGR2 ATF4 BOK DDIT3 EIF2AK3 EIF2S1 HSPA5 NCK1 NCK2 NFE2L2 PPP1R15A PPP1R15B PTPN1 PTPN2 QRICH1 TMED2 TMEM33
Column: Table2.XLSX-Sheet1-M42776
Caption: Click here for additional data file

Genes (126): ADAMTS3 ALKBH5 AMER2 ARF4 ARMCX2 ASPHD1 BRD2 C1QTNF7 COPB1 COQ10A CREM DENND5A DHX40 DLST DNAJB2 DUSP4 EGR1 EGR2 EGR3 EIF4A1 ELF1 EMSY ERC1 ERF ETV6 FLNC GBF1 GCC1 GDNF GFRA1 GNG4 GOLGB1 GPBP1 GRB2 GRIA3 GRIN2B GSC HCRTR2 HOXB9 ICA1 IL1RAPL1 IRX3 JOSD1 JUND KCNA6 KDELR1 KDELR2 KDELR3 KLF13 KLF9 KLHL22 LENG9 LHX1 LHX5 LMBRD1 LMO4 LMX1B LRRC59 MADD MRPS18B NANS NKX2-2 NOL4 NPAS4 NPTX1 NR4A1 NTRK2 OSBP PAMR1 PAX1 PER1 PHC1 PITX2 PLPP5 PPP1R10 PRDM12 PTOV1 RAB2A RFTN2 RORC SCYL1 SEC23A SEC24D SEC62 SEMA3B SH2D2A SIK2 SLC22A17 SLC30A5 SLC35E1 SLC39A13 SLC39A5 SMIM14 SP1 SPATA18 SRP19 SRSF1 STAG1 STAT3 STX5 SYNCRIP SYT11 TAOK2 TBC1D23 TBX20 TFE3 TLE3 TMEM125 TMEM263 TNKS2 TOP1 TPM4 TPT1 TRIM39 TRPC1 TSPAN13 TWIST1 TYRO3 USP2 VCP WFIKKN2 XPNPEP1 YPEL4 ZFAND5 ZFHX3 ZFY
Column: Table2.XLSX-Sheet1-M5987
Caption: Click here for additional data file

Paper: PMC9452962
